Paper: PMC10632143
Gene lists read by software from the paper's tables and supplementary files (Rummagene). Names were converted to human gene symbols, whatever the organism studied; row order is not kept.

Column: 41588_2023_1545_MOESM4_ESM.xlsx-TableS6_TA_skinCancer_hotspots-gene
Caption: We recruited **1**  Supplementary Tables 1–7
Genes (5): FGFR3, PIK3CA, RB1, TP53, KRAS

Column: 41588_2023_1545_MOESM4_ESM.xlsx-TableS6_TA_skinCancer_hotspots-ref3_cod
Caption: We recruited **1**  Supplementary Tables 1–7
Genes (6): SERPINA1, PCYT1A, ATM, TAT, ITGA2B, CAT

Column: 41588_2023_1545_MOESM8_ESM.xlsx-Olafsson_SourceData_Fig4a-Var1; 41588_2023_1545_MOESM8_ESM.xlsx-Olafsson_SourceData_Fig4b-gene_name; 41588_2023_1545_MOESM8_ESM.xlsx-Olafsson_SourceData_Fig4d-variable
Caption: **Source data**  Mutation counts, dN/dS estimates and fraction of mutated cells for genes and pathways
Genes (9): ZFP36L2, NOTCH2, FAT1, EEF1A1, TP53, GXYLT1, CHEK2, PPM1D, NOTCH1
